Paper: PMC2795891
Gene lists read by software from the paper's tables and supplementary files (Rummagene). Names were converted to human gene symbols, whatever the organism studied; row order is not kept.

Column: 1753-6561-3-S7-S119.nxml--Nearest_gene_s
Caption: The adjusted p-value of the Offspring Cohort based association test is less than 0.00**1**  Significant SNPs selected by MASALRLBP1L1CD200R2FLJ46300, TCERG1LWNT7ABANK1ITGAMNLGN1KIF4BKRT18P24, CHCHD9CSMD3CDH13FAM89A, FLJ30430NAALAD2TIGD2LMF1RPSAP1BATFTRNAL-AAGCPA6
Genes (14): BANK1, NAALAD2, LMF1, KIF4B, WNT7A, CD200R1L, ITGAM, CLVS1, TIGD2, BATF, NLGN1, CPA6, CSMD3, CDH13
